Paper: PMC3310197
Gene lists read by software from the paper's tables and supplementary files (Rummagene). Names were converted to human gene symbols, whatever the organism studied; row order is not kept.

Column: EDR2012-647914.nxml--Genes
Caption: and proinflammatory cytokines. Genes in intrinsic and extrinsic pathways were induced in stressed islets (**Table 2**)  Mean fold (>2.0) changes in apoptosis pathway gene expression in islets after exposure to oxidative stress (H2O2 and peroxynitrite), hypoxia, and cytokinesBcl2A1BidFasFas ligandTRAILA20c-FlipCaspase-3BIRC3CARD8BRAFBFARCIDE-ABNIP3
Genes (8): CARD8, TNFSF10, TNFAIP3, BRAF, BNIP3, BIRC3, CIDEA, BFAR
